Paper: PMC9140636
Gene lists read by software from the paper's tables and supplementary files (Rummagene). Names were converted to human gene symbols, whatever the organism studied; row order is not kept.

Column: ijerph-19-06186.nxml--Dimension
Caption: **Table 3**  Summary of the convergent validity and dimension reliability leisure coping strategiesLeisure companionshipC4C5C6Leisure palliative copingC9C10Leisure mood enhancementC13C14C16
Genes (6): C12orf57, C4A, C5, C6, C9, SUPT20H
